Paper: PMC7854584
Source: Rummagene, which extracts columns of genes from supplementary tables. Genes are given as human symbols even where the study used another organism, and not in the table's order.

Column: 41598_2021_Article_82208.nxml--Unnamed_0
Caption: performed RNA profiling of key activators and enzymes involved in fatty acid metabolism (Table **2**)  Liver and adipose RNA profilingGene symbolFatty acid metabolismACACAACADLACLYCPT1AELOVL6FASNINSIG1LEPME1PKRPPARGSCDSREBF1THRSPMacrophage biomarkerCD209CD163CD68CD86
Genes (18): CD209, ACACA, INSIG1, CD163, LEP, CD68, ELOVL6, CPT1A, ACADL, EIF2AK2, ME1, SCD, CD86, SREBF1, FASN, PPARG, THRSP, ACLY
